Paper: PMC10241759
Source: Rummagene, which extracts columns of genes from supplementary tables. Genes are given as human symbols even where the study used another organism, and not in the table's order.

Column: 12672_2023_690_MOESM9_ESM.xlsx-Gene_features-DEGs
Caption: Additional file 9
Genes (48): B3GNT3, GALK2, ITGA3, MGLL, COPB2, FAM162A, DGKA, F2RL1, ABHD17C, EXT2, DEPDC1, CYB5A, CDK1, CD44, GAL3ST1, HSPA5, ELF3, EXT1, ALDH3B1, HS2ST1, GALE, FUT8, G6PD, ITGA2, IDH1, DSC2, GALK1, ENO2, EGLN3, ASPH, MET, HMMR, LDHA, ENO1, IDUA, GPR87, ERO1A, B4GALT2, FBP2, DDIT4, FKBP4, CENPA, LPCAT4, MBOAT2, PLPP2, KIF20A, HOMER1, HS6ST2
